Paper: PMC12345844
Gene lists read by software from the paper's tables and supplementary files (Rummagene). Names were converted to human gene symbols, whatever the organism studied; row order is not kept.

Column: ijms-26-07113.nxml-Table_1-Target_Gene
Genes (10): ACTB, GAPDH, GH1, GHR, IGF1, IGF1R, IGFBP3, INS, INSR, PRL
